Source: Rummagene, which extracts columns of genes from supplementary tables. Genes are given as human symbols even where the study used another organism, and not in the table's order.

Genes (41): BLNK, BMP2, C2, C3, C4A, C4BPA, C5, C7, C8B, EBI3, IFNGR1, IFNLR1, IL10RA, IL11RA, IL12RB2, IL13RA1, IL13RA2, IL15RA, IL20RA, IL21R, IL23R, IL2RB, IL2RG, IL31RA, IL4R, IL5RA, IL9R, IRAK2, IRF1, IRF2, IRF3, IRF4, IRF5, IRF6, IRF7, IRF8, IRF9, MX1, NOD1, SMOC1, TGFBR2
Column: pone.0121015.pdf-3-IL1R2

Genes (29): A2M, BTK, C1R, C1S, CARD11, CBL, CFI, CTLA4, KNG1, LCK, LCP2, MALT1, MAP3K14, MBL2, MST1R, NFKBIB, NFKBIE, PAK1, PRF1, PTPN1, PTPN11, SOCS1, SOCS3, STAT1, STAT3, TNFAIP3, TRAF3, VCAM1, ZAP70
Column: pone.0121015.pdf-4-C8G

Paper: PMC4376690
